Paper: PMC4367834
Source: Rummagene, which extracts columns of genes from supplementary tables. Genes are given as human symbols even where the study used another organism, and not in the table's order.

Column: 12864_2014_6889_MOESM2_ESM.docx-8-CARS2
Caption: and IL [11] produced a genome-wide coverage of 57× and 49× respectively. (Additional file **2**)  Additional file 2: Supplementary information. (DOCX 1 MB)
Genes (7): DNAH3, DNAH9, DNAI1, ENPP1, FRAS1, GABRR3, GAK

Column: 12864_2014_6889_MOESM3_ESM.xlsx-Sheet9-Gene_refGene
Caption: on the 121 genes containing filtered PPA SNVs and indels and also on the 1,**3**  Additional file 3: Gene ontology enrichment analysis for private protein-altering SNVs and indels using Biocompendium [82]; somatic coding mutations in the TARGET study [28] overlapping with mutations in SH-SY5Y. (XLSX 239 KB)
Genes (20): ALK, DDX39B, FOXD4L1, GPRIN2, HLA-DRB1, KRTAP4-11, LILRB3, NBPF10, NBPF14, PABPC3, PCDHB16, PLIN4, PRR16, PRSS3, SACK1D, SH3PXD2A, TEKT4, TNXB, UBXN11, ZNF431

Column: 12864_2014_6889_MOESM3_ESM.xlsx-Sheet9-Hugo_Symbol
Genes (21): ALK, FOXD4L1, GPRIN2, HLA-DRB1, KCNJ12, KRTAP4-11, LILRB3, NBPF10, NBPF14, PABPC3, PCDHB16, PLIN4, PRR16, PRSS3, SACK1D, SH3PXD2A, TEKT4, TNXB, TRIM16, UBXN11, ZNF431

Column: 12864_2014_6889_MOESM9_ESM.xlsx-SHSY5Y_Structural_variations-Genes_with_rare_high-confidence_structural_variationsin_SH-SY5Y
Caption: and STRING – a state-of-the-art database of known and predicted protein-protein interactions [76] version **9**  Additional file 9:: List of genes with rare non-synonymous SNVs, indels, substitutions, copy number variations or structural variations in SH-SY5Y and lists of genes used to construct the networks for cell line suitability scoring. (XLSX 258 KB)
Genes (34): AFF3, ASTN1, ATE1, CACNA1B, CAMK1D, CDKL5, CFAP77, CFDP1, CIMIP2A, CTNNA3, DSTYK, EXOC4, FGFR2, GPHN, GRID2, IL1RAPL1, MAP3K15, MED27, MGAT4C, MTUS1, NFIC, PABPC4L, PKNOX2, PPP2R5C, PSD3, PTEN, PTPRN2, RYR2, SH3BGR, SUGCT, TDRD5, TMEM167A, TSPAN8, WWP2

Column: 12864_2014_6889_MOESM9_ESM.xlsx-Network_Apoptosis-ACIN1
Genes (121): ACIN1, ADD1, AKR1C3, AKT1, ANAPC1, ANAPC2, APAF1, BAD, BAK1, BAX, BBC3, BCAP31, BCL2, BCL2L1, BCL2L11, BID, BIRC2, BMF, BMX, BTRC, CASP2, CASP3, CASP6, CASP7, CASP8, CASP9, CD200, CD22, CD47, CDH1, CHUK, CLSPN, CRADD, CTNNB1, CX3CL1, CYCS, DBNL, DFFA, DFFB, DIABLO, DNM1L, DSG1, DSG2, DSG3, DSP, DYNLL1, DYNLL2, FNTA, GAS2, GPAM, GPAT2, GSN, GZMB, HAX1, HMGB1, HMGB2, HPGDS, HTRA2, IKBKB, IKBKG, IL1R1, IL1R2, LMNA, LMNB1, MAP2K3, MAP2K4, MAP2K6, MAP2K7, MAP3K5, MAP3K7, MAPK1, MAPK10, MAPK12, MAPK14, MAPK8, MAPK9, MAPT, NFKB1, NFKBIA, NMT1, OCLN, PAK2, PARL, PIDD1, PINK1, PKP1, PLEC, PMAIP1, PPP3CC, PPP3R1, PPP5C, PRKCD, PRKCQ, PTGDS, PTGES, PTGES2, PTGES3, PTGS1, PTGS2, RELA, ROCK1, SATB1, SEMA3A, SFN, SIRT3, SPTAN1, STK26, TJP1, TJP2, TNFRSF1A, TNFRSF1B, TRAF2, TRAF6, TRAP1, TXN, VDAC1, VIM, XIAP, XRCC6, YWHAB, YWHAZ

Column: 12864_2014_6889_MOESM9_ESM.xlsx-Network_Apoptosis-Unnamed_1
Genes (64): AKR1C3, ANAPC2, APAF1, BAD, BAX, BBC3, BCL2, BCL2L11, BID, BMF, BTRC, CASP2, CASP3, CASP6, CASP7, CASP8, CASP9, CHUK, CRADD, CYCS, DFFB, DIABLO, GPAT2, HAX1, HMGB1, HMGB2, HPGDS, HTRA2, IKBKG, IL1R1, IL1R2, MAP2K3, MAP2K4, MAP2K6, MAP2K7, MAP3K5, MAP3K7, MAPK10, MAPK12, MAPK8, MAPK9, MAPT, NFKB1, NFKBIA, PINK1, PMAIP1, PPP3CC, PPP5C, PTGDS, PTGES, PTGES2, PTGES3, PTGS1, RELA, ROCK1, SIRT3, TNFRSF1A, TNFRSF1B, TRAF2, TRAF6, TXN, VDAC1, YWHAB, YWHAZ

Column: 12864_2014_6889_MOESM9_ESM.xlsx-Network_Calcium_Signaling-ACTN2
Genes (125): ACTN2, AKAP5, AKAP9, AKT1S1, ATF3, ATG101, ATG13, ATP5F1A, ATP5F1C, ATP5F1D, ATP5MG, ATP5PO, ATXN3, BBC3, BCL6, BDNF, BTG2, CABP1, CACNA1D, CACNG2, CACNG3, CACNG4, CACNG8, CALM1, CAMK2A, CAMK2B, CAMK2D, CAMK2G, CAMK4, CAMKK2, COX5B, COX6A1, COX7A1, COX7A2, COX7A2L, COX7B, COX7C, CREB1, CREBBP, CRTC1, CRTC2, CYCS, DEPTOR, DLG1, DLG4, E2F1, EPB41L1, GADD45B, GADD45G, GRIA1, GRIA2, GRIA3, GRIA4, GRIN1, GRIN2A, GRIN2B, GRIN2C, GRIN2D, INHBA, LAMTOR1, LAMTOR2, LAMTOR3, MAPK1, MDM2, MLST8, MTOR, MYO6, NDUFA8, NDUFAB1, NDUFB3, NDUFB5, NDUFB6, NDUFC1, NDUFS3, NDUFS5, NEFL, NPAS4, NR4A1, NSMF, PDK1, PMAIP1, PPARGC1A, PPP3CA, PPP3CB, PPP3CC, PPP3R1, PPP3R2, PRKAA1, PRKAA2, PRKAB1, PRKAB2, PRKACA, PRKACB, PRKACG, PRKAG1, PRKAG2, PRKAG3, RB1CC1, RPS6KA1, RPS6KA2, RPS6KA3, RPS6KA6, RPTOR, RRAGA, RRAGB, RRAGC, RRAGD, SDHA, SDHB, SERPINB2, SIK2, SIRT1, SIRT3, SLC25A4, SLC25A5, STK11, TFDP1, TP53, TSC2, ULK1, UQCRB, UQCRC1, YWHAB, YY1, ZNF746

Column: 12864_2014_6889_MOESM9_ESM.xlsx-Network_Calcium_Signaling-Unnamed_1
Genes (93): ACTN2, AKAP5, AKAP9, AKT1S1, ATG101, ATG13, ATP5F1A, ATP5F1D, ATP5MG, ATP5PO, ATXN3, BBC3, CABP1, CACNG2, CACNG3, CACNG4, CACNG8, CAMK2A, CAMK2B, CAMK2D, CAMK2G, CAMK4, CAMKK2, COX5B, COX7A1, COX7A2, COX7A2L, COX7B, COX7C, CREB1, CREBBP, CRTC2, CYCS, DEPTOR, DLG1, E2F1, EPB41L1, GRIA1, GRIA2, GRIA3, GRIA4, GRIN1, GRIN2A, GRIN2B, GRIN2C, GRIN2D, LAMTOR1, LAMTOR2, LAMTOR3, MAPK1, MDM2, MLST8, MTOR, MYO6, NDUFA8, NDUFC1, NDUFS3, NDUFS5, NEFL, PDK1, PPARGC1A, PPP3CA, PPP3CB, PPP3CC, PPP3R1, PRKAA1, PRKAA2, PRKAB1, PRKAB2, PRKACA, PRKACB, PRKACG, PRKAG2, PRKAG3, RB1CC1, RPTOR, RRAGA, RRAGB, RRAGC, SDHA, SDHB, SIK2, SIRT1, SIRT3, SLC25A4, STK11, TFDP1, TP53, TSC2, ULK1, YWHAB, YY1, ZNF746

Column: 12864_2014_6889_MOESM9_ESM.xlsx-Network_Dopamine-ACSS2
Genes (53): ADH1A, AKR1A1, AKR1B1, ALDH1A1, ALDH3A1, ALDH9A1, CUL1, DDC, DNAJC5, FBXL20, HSPA8, LRRK2, NAPA, NAPB, NQO1, NSF, PPP2CA, PPP2CB, RAB3A, RAB5A, RAB7A, RIMS1, SGTA, SKP1, SLC18A2, SLC6A3, SNAP25, SNCA, SNX1, SNX12, SNX2, SNX3, SNX32, SNX5, SNX6, SOD1, STX1A, STXBP1, SYN1, SYN2, SYN3, SYP, SYT1, TBC1D5, TH, TSPOAP1, TYR, UNC13B, VAMP2, VPS26A, VPS26B, VPS29, VPS35

Column: 12864_2014_6889_MOESM9_ESM.xlsx-Network_Dopamine-Unnamed_1
Genes (38): ACSS2, ADH1A, AKR1B1, ALDH1A1, ALDH3A1, ALDH9A1, CUL1, DDC, DNAJC5, FBXL20, NAPA, NAPB, NSF, PPP2CA, PPP2CB, RAB3A, RAB7A, RIMS1, SGTA, SLC18A2, SNAP25, SNCA, SNX1, SNX12, SNX32, SNX5, SNX6, SOD1, STX1A, STXBP1, TSPOAP1, TYR, UNC13B, VAMP2, VPS26A, VPS26B, VPS29, VPS35

Column: 12864_2014_6889_MOESM9_ESM.xlsx-Network_Glycolysis-BPGM
Genes (23): ALDOA, BPGM, BSG, ENO1, FBP1, G6PC1, GALM, GAPDH, GCK, GPI, HK1, LDHA, LDHB, PFKL, PFKM, PGAM4, PGK1, PGM1, PKLR, SLC16A1, SLC16A3, SLC16A8, TPI1

Column: 12864_2014_6889_MOESM9_ESM.xlsx-Network_Glycolysis-Unnamed_1
Genes (19): ALDOA, ENO1, G6PC1, GALM, GAPDH, GCK, GPI, HK1, LDHA, LDHB, PFKL, PFKM, PGAM4, PGK1, PGM1, SLC16A1, SLC16A3, SLC16A8, TPI1

Column: 12864_2014_6889_MOESM9_ESM.xlsx-Network_Mitochondria-ACADS
Genes (256): ACAT1, ACO2, ACSS1, ADHFE1, AIMP2, ALDH2, AMBRA1, ATG10, ATG101, ATG12, ATG13, ATG14, ATG16L1, ATG3, ATG4B, ATG5, ATG7, ATP5F1A, ATP5F1B, ATP5F1C, ATP5F1D, ATP5F1E, ATP5IF1, ATP5MC1, ATP5MC2, ATP5MC3, ATP5ME, ATP5MF, ATP5MG, ATP5MGL, ATP5PB, ATP5PD, ATP5PF, ATP5PO, BAD, BAK1, BAX, BBC3, BCL2, BCL2L1, BCL2L11, BCS1L, BDH1, BECN1, BID, BMF, CAT, CCNE1, CCNE2, CDC37, COX4I1, COX4I2, COX5A, COX5B, COX6A1, COX6A2, COX7A1, COX7A2, COX7A2L, COX7B, COX7C, COX8A, COXFA4, CS, CYCS, D2HGDH, DBT, DIABLO, DLAT, DLD, DNM1L, ECHS1, FH, FIS1, FUBP1, GLUD1, GPAM, GPAT2, GPR37, GPX1, GPX4, GSR, HADH, HAX1, HMGCL, HMGCS2, HSP90AA1, HTRA2, IDH2, IDH3A, IDH3B, IDH3G, KCNJ11, KCNJ8, KIF5B, L2HGDH, MAOA, MAOB, MAP1LC3A, MAPK12, MAPK14, MCEE, MDH2, MFN1, MFN2, MICU1, MMUT, MPC1, MPC2, MT-ATP6, MT-ATP8, MT-CO1, MT-CO2, MT-CO3, MT-CYB, MT-ND1, MT-ND2, MT-ND3, MT-ND4, MT-ND4L, MT-ND5, MT-ND6, MUL1, NDUFA1, NDUFA10, NDUFA11, NDUFA12, NDUFA13, NDUFA2, NDUFA3, NDUFA5, NDUFA6, NDUFA7, NDUFA8, NDUFA9, NDUFAB1, NDUFAF1, NDUFB1, NDUFB10, NDUFB11, NDUFB2, NDUFB3, NDUFB4, NDUFB5, NDUFB6, NDUFB7, NDUFB8, NDUFB9, NDUFC1, NDUFC2, NDUFS1, NDUFS2, NDUFS3, NDUFS4, NDUFS5, NDUFS6, NDUFS7, NDUFS8, NDUFV1, NDUFV2, NDUFV3, NNT, OGDH, OPA1, OXCT1, PARK7, PARL, PC, PCCA, PCCB, PDHA1, PDHB, PDHX, PDK1, PDK2, PDK3, PDK4, PDP1, PDP2, PDPR, PIK3C3, PIK3R4, PINK1, PMAIP1, PMPCA, PPIF, PRDX1, PRDX2, PRDX3, PRDX4, PRDX5, PRKN, RANBP2, RB1CC1, RHOT1, RHOT2, SDHA, SDHB, SDHC, SDHD, SEPTIN5, SIM2, SIRT3, SIRT4, SIRT5, SLC25A1, SLC25A14, SLC25A20, SLC25A27, SLC25A4, SLC25A5, SLC25A6, SLC6A3, SNCA, SNCAIP, SOD1, SOD2, SQSTM1, SUCLA2, SUCLG1, SUCLG2, SYT11, TIMM17A, TIMM17B, TIMM23, TIMM44, TIMM50, TOMM20, TOMM22, TOMM40, TOMM5, TOMM6, TOMM7, TOMM70, TRAK1, TRAP1, TXN, TXNRD2, UCP2, UCP3, ULK1, UQCR10, UQCR11, UQCRB, UQCRC1, UQCRC2, UQCRFS1, UQCRH, UQCRQ, VAMP8, VDAC1, VPS26A, VPS26B, VPS35, VTI1B, ZNF746

Column: 12864_2014_6889_MOESM9_ESM.xlsx-Network_Mitochondria-Unnamed_1
Genes (217): ACADS, ACAT1, ACO2, ACSS1, ADHFE1, AIMP2, ALDH2, AMBRA1, ATG12, ATG13, ATG14, ATG16L1, ATG3, ATG4B, ATG5, ATG7, ATP5F1A, ATP5F1B, ATP5F1C, ATP5F1D, ATP5F1E, ATP5IF1, ATP5MC1, ATP5MC2, ATP5MC3, ATP5ME, ATP5MG, ATP5MGL, ATP5PB, ATP5PD, ATP5PF, ATP5PO, BAX, BCL2, BCS1L, BDH1, BECN1, BID, CAT, CCNE1, CDC37, COX4I1, COX4I2, COX5A, COX5B, COX6A1, COX6A2, COX7A1, COX7A2, COX7A2L, COX7B, COX7C, COX8A, COXFA4, CS, CYCS, D2HGDH, DBT, DIABLO, DLAT, DLD, DNM1L, ECHS1, FH, FIS1, GLUD1, GPAM, GPX1, GPX4, HADH, HAX1, HMGCS2, HSP90AA1, HTRA2, IDH2, IDH3A, IDH3B, IDH3G, KCNJ11, KCNJ8, KIF5B, L2HGDH, MAOA, MAOB, MAPK12, MAPK14, MCEE, MDH2, MFN1, MFN2, MMUT, MPC1, MT-ATP6, MT-ATP8, MT-CO2, MT-CO3, MT-CYB, MT-ND1, MT-ND2, MT-ND3, MT-ND4, MT-ND4L, MT-ND5, MT-ND6, MUL1, NDUFA1, NDUFA10, NDUFA11, NDUFA12, NDUFA13, NDUFA2, NDUFA3, NDUFA5, NDUFA6, NDUFA7, NDUFA8, NDUFA9, NDUFAB1, NDUFAF1, NDUFB1, NDUFB10, NDUFB11, NDUFB2, NDUFB3, NDUFB4, NDUFB5, NDUFB6, NDUFB7, NDUFB8, NDUFC1, NDUFC2, NDUFS1, NDUFS2, NDUFS3, NDUFS4, NDUFS5, NDUFS6, NDUFS7, NDUFS8, NDUFV1, NDUFV2, NDUFV3, NNT, OGDH, OXCT1, PC, PCCA, PCCB, PDHA1, PDHB, PDHX, PDK1, PDK2, PDK3, PDK4, PDP1, PDP2, PDPR, PIK3R4, PINK1, PMPCA, PPIF, PRDX1, PRDX2, PRDX3, PRDX4, PRDX5, PRKN, RANBP2, RHOT2, SDHA, SDHB, SDHC, SDHD, SIM2, SIRT3, SLC25A14, SLC25A27, SLC25A4, SLC25A5, SLC25A6, SLC6A3, SNCA, SNCAIP, SOD1, SQSTM1, SUCLA2, SUCLG1, SUCLG2, TIMM17A, TIMM17B, TIMM23, TIMM44, TIMM50, TOMM20, TOMM22, TOMM5, TOMM6, TOMM7, TOMM70, TRAK1, TRAP1, TXN, TXNRD2, UCP2, UCP3, ULK1, UQCR10, UQCR11, UQCRB, UQCRC1, UQCRC2, UQCRFS1, UQCRH, UQCRQ, VDAC1, VTI1B

Column: 12864_2014_6889_MOESM9_ESM.xlsx-Network_ROS-ABCB6
Genes (52): ABCC1, ABCC5, ADO, AHR, AOX1, BLVRB, CAT, CEBPA, CUL3, EPHX1, FECH, FTH1, FTL, G6PD, GCLC, GCLM, GPX1, GPX4, GSR, GSTA4, GSTM2, GSTM3, HES1, HMOX1, IDH1, KEAP1, LPL, MAFG, MGST2, MYC, NFE2L2, NQO1, PRDX1, PRDX2, PRDX3, PRDX4, PRDX5, RXRA, SIRT3, SLC25A25, SLC44A3, SLC48A1, SLC7A11, SOD1, SOD2, SQSTM1, SRXN1, TKT, TXN, TXNRD1, TXNRD2, YAF2

Column: 12864_2014_6889_MOESM9_ESM.xlsx-Network_ROS-Unnamed_1
Genes (39): ABCB6, ABCC1, ABCC5, BLVRB, CAT, CUL3, FTH1, FTL, G6PD, GCLC, GPX1, GPX4, GSTM2, GSTM3, HES1, HMOX1, IDH1, KEAP1, LPL, MYC, NFE2L2, NQO1, PRDX1, PRDX2, PRDX3, PRDX4, RXRA, SLC44A3, SLC48A1, SLC7A11, SOD1, SOD2, SQSTM1, SRXN1, TKT, TXN, TXNRD1, TXNRD2, YAF2

Column: 12864_2014_6889_MOESM9_ESM.xlsx-Network_UPS-ADRM1
Genes (55): ADRM1, AKAP5, BAG1, CAMK2A, DLG4, DNAJB2, GRIN2A, GRIN2B, GRIP1, HSPA1A, PRKN, PSMA1, PSMA2, PSMA3, PSMA4, PSMA5, PSMA6, PSMA7, PSMB1, PSMB2, PSMB3, PSMB4, PSMB5, PSMB6, PSMB7, PSMC1, PSMC2, PSMC3, PSMC4, PSMC5, PSMC6, PSMD1, PSMD11, PSMD12, PSMD14, PSMD2, PSMD3, PSMD4, PSMD6, PSMD7, PSMD8, PSMD9, RAD23A, RAD23B, SHANK2, SNCA, STUB1, UBA1, UBA6, UBB, UBC, UBE3A, UBE3C, UBE4B, VCP

Column: 12864_2014_6889_MOESM9_ESM.xlsx-Network_UPS-Unnamed_1
Genes (49): ADRM1, AKAP5, DLG4, DNAJB2, GRIP1, HSPA1A, PRKN, PSMA1, PSMA2, PSMA3, PSMA4, PSMA5, PSMA6, PSMA7, PSMB1, PSMB2, PSMB3, PSMB4, PSMB5, PSMB6, PSMB7, PSMC1, PSMC2, PSMC3, PSMC4, PSMC5, PSMC6, PSMD1, PSMD11, PSMD12, PSMD14, PSMD2, PSMD3, PSMD4, PSMD6, PSMD7, PSMD8, RAD23A, RAD23B, SHANK2, SNCA, STUB1, UBA1, UBA6, UBB, UBC, UBE3A, UBE3C, VCP

Column: 12864_2014_6889_MOESM9_ESM.xlsx-Network_Alzheimer_s_Disease-APP
Genes (246): A2M, ABL1, ACE, ACHE, ADAM10, ADAM17, AKT1, AKT2, AKT3, AMBP, APBA1, APBA2, APBA3, APBB1, APBB2, APBB3, APH1A, APH1B, APLP1, APLP2, APOA1, APOA2, APOA4, APOA5, APOB, APOC1, APOC2, APOC3, APOE, APP, APPBP2, ARG1, ARG2, ASL, ASS1, ATF6, ATP6V0A4, AZU1, B2M, BACE1, BACE2, BCL2, BCL2L1, BDNF, BGN, BLMH, C1D, CALM1, CALML3, CALML5, CALML6, CALR, CAPN1, CASP3, CASP4, CASP6, CASP8, CAV1, CAV3, CDH1, CDK5, CELA1, CIB1, CLSTN1, CNTF, CNTN1, CNTN6, COL1A2, COL25A1, CP, CRYAB, CTNND1, CTNND2, CTSB, CTSD, CTSE, CTSG, CTSL, DAB1, DLG4, DLL1, DLL4, DNER, E2F1, E2F2, E2F3, EIF2AK3, ELANE, ERN1, ESR1, F11, F2, FBXW11, FBXW7, FHL2, FLNA, FOS, FOXO1, FURIN, GAB2, GAPDH, GFAP, GGA1, GPC1, GRB2, GSK3A, GSK3B, GUCY1B1, HADH, HERPUD1, HFE, HOMER2, HOMER3, HP, HRAS, HSD17B10, HSP90AA1, HSPG2, HTRA2, ICAM5, IDE, IGF2R, IL12B, IL12RB1, IL1B, IL23A, IL23R, ITGAM, ITGB2, ITM2B, JUP, KAT5, KCNIP3, KCNIP4, KLC1, KLK2, KLK3, KLKB1, KRIT1, LDLR, LDLRAP1, LIPC, LPL, LRP1, LRP1B, LRP2, LRP8, LRPAP1, LYZ, MAP2, MAP2K1, MAPK8IP1, MAPK8IP2, MAPK9, MAPT, METTL2B, MMP9, MPO, MTCH1, MYB, NAE1, NCSTN, NECAB3, NF1, NFKB2, NGF, NGFR, NID1, NOS1, NOS2, NOS3, NOSIP, NOSTRIN, NOTCH1, NOTCH2, NOTCH3, NUMB, OTC, PDGFB, PIN1, PKP4, PLAU, PLAUR, PLCG1, PLCG2, PLTP, PRKACA, PRKACB, PRKACG, PRKX, PRNP, PROC, PRSS3, PRTN3, PSEN1, PSEN2, PSENEN, PTPN11, RAC2, RBPJ, RHOB, RHOBTB1, RHOBTB2, RHOD, RHOF, RHOG, RHOH, RHOQ, RHOU, RHOV, RNASE3, SCARB1, SDC1, SDC3, SERPINA3, SERPINA5, SERPINB2, SERPINE2, SHC1, SLC40A1, SNCA, SNCB, SORL1, SORT1, SP1, SPON1, SRI, STAT3, STK11, TCF7L2, TF, TFDP1, TFR2, TFRC, TGFBI, TMED10, TNFRSF21, TRAF6, TTR, TYK2, UBQLN1, VLDLR, VPS35, VTN, YME1L1, ZNF274

Column: 12864_2014_6889_MOESM9_ESM.xlsx-Network_Alzheimer_s_Disease-OMIM
Genes (200): A2M, ABL1, ACHE, ADAM10, ADAM17, AKT1, AKT2, AKT3, AMBP, APH1A, APH1B, APLP1, APLP2, APOA1, APOA2, APOA5, APOB, APOC1, APOC2, APOC3, APOE, APP, ARG1, ARG2, ASL, ATF6, ATP6V0A4, AZU1, BACE1, BCL2, BCL2L1, BDNF, BGN, BLMH, C1D, CALM1, CALML3, CALML5, CALML6, CALR, CAPN1, CASP3, CASP4, CASP6, CASP8, CAV1, CAV3, CDH1, CDK5, CELA1, CIB1, CLSTN1, CNTF, CNTN1, CNTN6, COL1A2, COL25A1, CP, CRYAB, CTNND1, CTNND2, CTSB, CTSD, CTSG, DAB1, DLL1, DLL4, DNER, E2F1, E2F2, E2F3, ERN1, ESR1, F11, F2, FBXW7, FHL2, FOS, GAB2, GAPDH, GGA1, GPC1, GRB2, GSK3A, GSK3B, GUCY1B1, HADH, HFE, HP, HRAS, HSP90AA1, HSPG2, ICAM5, IDE, IGF2R, IL12B, IL12RB1, IL1B, IL23A, IL23R, ITGAM, ITGB2, ITM2B, JUP, KAT5, KCNIP4, KLK3, KRIT1, LDLR, LDLRAP1, LIPC, LPL, LRP1, LRP1B, LRP2, LRP8, LRPAP1, LYZ, MAP2, MAP2K1, MAPK8IP1, MAPK8IP2, MAPK9, MAPT, MMP9, MPO, MYB, NAE1, NCSTN, NECAB3, NFKB2, NGF, NGFR, NOS1, NOS2, NOS3, NOSIP, NOTCH1, NOTCH2, NOTCH3, NUMB, OTC, PDGFB, PIN1, PLAU, PLAUR, PLCG1, PLTP, PRKACA, PRKACB, PRKACG, PRKX, PROC, PRSS3, PRTN3, PSEN1, PSEN2, PSENEN, PTPN11, RAC2, RBPJ, RHOB, RHOBTB1, RHOBTB2, RHOD, RHOF, RHOG, RHOH, RHOQ, RHOU, RHOV, RNASE3, SCARB1, SDC1, SDC3, SERPINA3, SERPINA5, SERPINB2, SERPINE2, SHC1, SLC40A1, SNCA, SNCB, SORL1, SPON1, SRI, STAT3, TCF7L2, TF, TFDP1, TFRC, TMED10, TRAF6, TTR, UBQLN1, VLDLR, VPS35, VTN, YME1L1, ZNF274

Column: 12864_2014_6889_MOESM9_ESM.xlsx-Network_ALS-SOD1
Genes (178): ACP1, ACTB, ACTG1, ACTN2, ACTR1A, ACTR1B, ALS2, AMFR, ANG, ANXA1, ATP5PF, ATXN1, ATXN2, ATXN3, BBS4, BCL2, BICD1, BICD2, BRPF3, CAT, CCS, CD3D, CD47, CFL1, CFTR, CHMP2B, CHP1, CHP2, COX17, COX6C, COX7C, DCTN1, DCTN3, DCTN4, DCTN5, DCTN6, DERL1, DERL2, DIAPH1, DIAPH2, DLGAP2, DNM2, DPM1, DYNC1H1, DYNC1I2, EEF2, EPB41, ESR1, EXOSC10, FAF1, FAF2, FBXO6, FIG4, FLNA, FMNL1, FOXA1, FST, FUS, GAN, GPHN, GTF3A, HABP4, HAP1, HDAC6, HECW1, HNRNPA1, HOXB2, HSPA13, HSPA4, HSPA8, HTT, ILF3, INSIG1, KIF11, LCP1, MAP2K6, MAPK11, MAPK12, MAPK13, MAPK14, MAPT, MDH1, MDH2, MYPOP, NCOA3, NDUFAB1, NEFH, NEFL, NEFM, NFKBIA, NPLOC4, NSFL1C, OPTN, OSBP, OSBPL9, OTUB1, P4HB, PABPC1, PARK7, PFN1, PIKFYVE, PLAA, PLEK, PLS3, PPM1L, PPP3CA, PPP3CB, PPP3CC, PPP3R1, PPP3R2, PRDX1, PRMT1, PRNP, PRPH, PRPH2, PTPN3, RAB5A, RAB6A, RAB8A, RAC1, RAD23B, RBFOX1, RNASE4, RNF103, RNF19A, RNH1, SEC23B, SEC24B, SELENOS, SFPQ, SH2D2A, SH3GL2, SH3GL3, SINHCAF, SNF8, SOD1, SOD2, SPI1, SPTBN2, SRSF10, SSR4, STUB1, STX1A, STX5, SVIP, TARDBP, TBK1, TNFSF8, TOMM40, TOMM40L, TRPM7, TTN, TXN, TYRP1, UBE4A, UBE4B, UBQLN2, UBXN4, UBXN6, UFD1, UQCRH, VAC14, VAMP2, VAPA, VAPB, VASP, VCL, VCP, VCPIP1, VPS4A, VPS4B, WASF1, WASL, WDR1, WIPF2, WRN, XPO6, XRN2

Column: 12864_2014_6889_MOESM9_ESM.xlsx-Network_ALS-OMIM
Genes (129): ACTB, ACTG1, ACTN2, ACTR1A, ACTR1B, ALS2, AMFR, ANG, ANXA1, ATP5PF, ATXN1, ATXN3, BBS4, BCL2, BICD1, BICD2, BRPF3, CCS, CD3D, CFL1, CFTR, CHMP2B, COX6C, COX7C, DCTN1, DCTN4, DCTN5, DCTN6, DERL1, DNM2, DYNC1H1, DYNC1I2, EPB41, ESR1, FAF1, FAF2, FBXO6, FIG4, FLNA, FMNL1, FST, FUS, GAN, GPHN, GTF3A, HABP4, HAP1, HDAC6, HECW1, HNRNPA1, HSPA13, HTT, ILF3, KIF11, LCP1, MAP2K6, MAPK11, MAPK12, MAPK13, MAPK14, MAPT, MDH1, MDH2, NEFH, NEFL, NEFM, NFKBIA, NPLOC4, NSFL1C, OSBP, OTUB1, P4HB, PABPC1, PARK7, PFN1, PIKFYVE, PLAA, PLEK, PLS3, PPM1L, PPP3CA, PPP3CB, PPP3CC, PPP3R1, PRDX1, PRMT1, PRPH2, PTPN3, RAB8A, RAC1, RAD23B, RBFOX1, RNASE4, RNH1, SEC23B, SEC24B, SFPQ, SH2D2A, SH3GL2, SH3GL3, SNF8, SOD1, SOD2, SPTBN2, STUB1, STX1A, SVIP, TARDBP, TBK1, TRPM7, TXN, UBQLN2, UBXN4, UBXN6, UFD1, UQCRH, VAMP2, VAPA, VAPB, VASP, VCL, VCP, VCPIP1, VPS4A, WASF1, WASL, WDR1, WIPF2, XRN2

Column: 12864_2014_6889_MOESM9_ESM.xlsx-Network_Huntington_s_Disease-TGM2
Genes (63): AP2A1, AP2A2, AP2B1, AP2M1, AP2S1, APLP1, APOE, APP, BAX, CANX, CASP3, CAV1, CBS, CLSTN1, CLTA, CLTB, CLTC, CLTCL1, CLU, CREBBP, DLG4, ERI3, FYN, GAPDH, GPC1, GRB2, GRIN1, GRIN2B, H2AP, HAP1, HIP1, HIP1R, HSPA5, HTT, HYPK, ITPR1, LAMC1, MAG, MAP2K1, MAP2K2, MAP3K10, NCAM1, NCAM2, NCOR1, NOTCH1, OPTN, PLG, PRNP, PRPF40A, PRPF40B, REST, SETD2, SH3GL3, SOD1, SP1, STIP1, TBP, TCERG1, TGM2, TPR, TRIP10, UBE2K, ZDHHC17

Column: 12864_2014_6889_MOESM9_ESM.xlsx-Network_Huntington_s_Disease-Unnamed_1
Genes (54): AP2A1, AP2A2, AP2B1, AP2M1, AP2S1, APLP1, APOE, APP, BAX, CANX, CASP3, CAV1, CBS, CLSTN1, CLTB, CLTC, CLTCL1, CLU, CREBBP, ERI3, FYN, GPC1, GRB2, GRIN1, GRIN2B, H2AP, HAP1, HIP1, HIP1R, HTT, HYPK, ITPR1, LAMC1, MAG, MAP2K1, MAP2K2, MAP3K10, NCAM1, NCAM2, NCOR1, NOTCH1, OPTN, PLG, PRNP, REST, SETD2, SOD1, SP1, STIP1, TBP, TPR, TRIP10, UBE2K, ZDHHC17

Column: 12864_2014_6889_MOESM9_ESM.xlsx-Network_Neuroblastoma-NME1
Genes (63): AK1, AK2, AK4, AK5, AK7, ALK, APEX1, AURKA, BRCA1, CANT1, CMPK1, CMPK2, DLG1, DLG4, DTYMK, DUT, ENTPD4, ENTPD5, ENTPD6, GIPC1, GRB2, GUK1, IRS1, JAK2, JAK3, KIF1B, KSR1, MCF2, MDK, NBN, NME1, NPM1, PLCG1, POLA1, POLA2, POLD1, POLD2, POLD3, POLD4, POLE, POLE2, POLE3, POLE4, PRIM1, PRIM2, PRUNE1, PTN, PTPRZ1, RAB35, RAC1, RPS3, RRAD, RRM1, RRM2, RRM2B, SET, SHC1, SHC3, STAT3, TERF1, TIAM1, TNFRSF8, VAV3

Column: 12864_2014_6889_MOESM9_ESM.xlsx-Network_Neuroblastoma-OMIM
Genes (52): AK1, AK2, AK4, AK5, AK7, ALK, APEX1, AURKA, CANT1, CMPK1, CMPK2, DTYMK, DUT, ENTPD4, ENTPD5, ENTPD6, GRB2, GUK1, IRS1, JAK2, JAK3, KIF1B, KSR1, NBN, NME1, NPM1, PLCG1, POLA1, POLA2, POLD1, POLD2, POLD3, POLD4, POLE, POLE2, POLE3, POLE4, PRIM2, PRUNE1, PTPRZ1, RAB35, RAC1, RPS3, RRAD, RRM1, RRM2, SET, SHC1, STAT3, TERF1, TIAM1, VAV3

Column: 12864_2014_6889_MOESM9_ESM.xlsx-Network_Parkinson_s_Disease-TBP
Genes (355): AATF, ABL1, ABT1, ACER1, ACER2, ACTR1A, AGMAT, AHR, AIMP2, AK6, ALOX12, ALOX12B, ALOX15, ALOX15B, ALOX5, APOE, APP, APPBP2, ASAH1, ASAH2B, ATP5PF, B4GALT6, BABAM1, BAD, BAG1, BCL3, BGLAP, BICD1, BIRC2, BIRC3, BIRC6, BLK, BRF1, BRF2, BTAF1, CACHD1, CALM1, CAND2, CAP1, CASP3, CASP9, CDK5, CDK6, CEBPD, CEPT1, CERK, CHDH, CHPT1, CNOT1, CNOT10, CNOT11, CNOT12, CNOT2, CNOT3, CNOT4, CNOT6, CNOT6L, CNOT7, CNOT8, CNOT9, COL25A1, COXFA4, CREM, CSN2, CSNK2A1, CSNK2A2, CUL1, CYCS, CYP1A2, CYP2B6, CYP2C18, CYP2C19, CYP2C8, CYP2C9, CYP2E1, CYP2J2, CYP2U1, CYP3A4, CYP3A43, CYP3A5, CYP3A7, CYP4A11, CYP4A22, CYP4F2, CYP4F3, DAD1, DAXX, DCTN1, DCX, DEGS1, DEGS2, DEPDC1, DGKG, DIABLO, DLGAP5, DNAJA1, DNAJB1, DNAJC16, DR1, DRAP1, E2F1, E2F2, E2F3, EIF3A, EIF4A1, EIF4A2, EIF4A3, EIF4EBP3, EIF4G1, EIF4G2, EIF4G3, ELK1, EML1, EML2, ENDOG, ENPP2, ENPP6, ENPP7, EPS15, FADS2, FBH1, FBXO7, FBXW7, FGR, FNTA, FNTB, FOS, FOXF2, FYN, G3BP1, GALC, GBA1, GIGYF2, GLB1, GNA11, GNA12, GNA13, GNAI1, GNAI2, GNAI3, GNAO1, GNAQ, GNAS, GNAZ, GPR37, GRB10, GRK2, GRK5, GSK3A, GSK3B, GTF2A1L, GTF3A, GTF3C1, GTF3C2, GTF3C3, GTF3C4, GTF3C5, HCK, HDAC6, HMGB1, HNRNPD, HSF1, HSPA4, HSPA8, HSPB1, HTRA2, HTT, JUND, KAT2B, KDM5A, KLK6, KRT4, LAMP1, LCK, LHX9, LPCAT1, LPCAT2, LPCAT4, LRRK2, LYN, LYPLA1, LZTS1, MAP1A, MAP2, MAP4, MAP7, MAPK12, MAPT, MARK1, MDM2, MEF2D, MEFV, MID1, MKNK1, MKNK2, MSX1, MTA1, MTA2, NCBP1, NCBP2, NCOA1, NDUFA13, NFYB, NFYC, NR3C1, OGT, PABPC1, PAFAH1B3, PAFAH2, PAG1, PAIP1, PARK7, PARN, PBRM1, PEA15, PEMT, PHKG1, PHTF1, PIAS1, PIAS2, PIN1, PINK1, PISD, PLA2G15, PLA2G6, PLA2G7, PLCB2, PLCG1, PLCG2, PLD1, PLD2, PLPP1, PLPP2, PLPP3, POLR3D, POLR3E, POLR3F, POLR3H, POLR3K, POU2F1, POU2F2, PPP2R5D, PRDX1, PRKCA, PRKCB, PRKCD, PRKCE, PRKCG, PRKN, PSAP, PSEN1, PSMA4, PSMA7, PSMC5, PSMF1, PTDSS1, PTDSS2, PTEN, PTGS1, PTGS2, RABGAP1, RANBP2, RANBP9, RB1, RNF4, RNF41, RPS6KB1, RRN3, RUVBL1, RUVBL2, RXRA, S100A4, S100B, SEC16A, SELENOI, SEPTIN5, SGMS1, SGMS2, SGPP1, SGPP2, SIAH2, SIN3A, SIRT5, SKP1, SLC6A3, SMARCA4, SMPD1, SMPD2, SMPD3, SMPD4, SNAPC1, SNAPC2, SNAPC3, SNAPC4, SNAPC5, SNCA, SNCAIP, SNX1, SNX2, SOD1, SOD2, SORL1, SPI1, SPIB, SQSTM1, STAU1, STUB1, SUB1, SUMO1, SUPT16H, SYK, SYT11, TADA2A, TAF15, TAF1A, TAF1B, TAF1C, TAF1D, TAF1L, TAF7L, TBP, TBPL1, TEAD1, TFDP1, TH, TOR1A, TPPP, TPT1, TRIP4, TUBA4A, TUBB2A, UBB, UBE2L6, UBTF, UCHL1, UGCG, UGT8, UPF2, UQCRH, USP10, USP21, USP3, VPS26A, VPS26B, VPS29, VPS35, XIAP, YES1, YWHAB, YWHAH, YWHAQ, YWHAZ, ZC3H7B, ZNF143, ZNF76

Column: 12864_2014_6889_MOESM9_ESM.xlsx-Network_Parkinson_s_Disease-OMIM
Genes (285): AATF, ABL1, ACER1, ACER2, ACTR1A, AGMAT, ALOX12, ALOX12B, ALOX15, ALOX15B, ALOX5, APP, APPBP2, ASAH1, ASAH2B, B4GALT6, BABAM1, BAG1, BCL3, BGLAP, BICD1, BIRC2, BIRC3, BIRC6, BRF1, BTAF1, CACHD1, CALM1, CAND2, CAP1, CASP3, CASP9, CDK5, CDK6, CEBPD, CEPT1, CERK, CHDH, CHPT1, CNOT1, CNOT10, CNOT11, CNOT2, CNOT3, CNOT4, CNOT6, CNOT6L, CNOT7, CNOT8, CNOT9, COL25A1, COXFA4, CREM, CSNK2A1, CSNK2A2, CUL1, CYCS, CYP1A2, CYP2B6, CYP2C18, CYP2C19, CYP2C8, CYP2C9, CYP2E1, CYP2J2, CYP4A11, CYP4A22, CYP4F2, CYP4F3, DAD1, DAXX, DCX, DEGS1, DEGS2, DEPDC1, DGKG, DIABLO, DNAJA1, DNAJB1, DNAJC16, DR1, E2F1, E2F2, E2F3, EIF3A, EIF4A2, EIF4EBP3, EIF4G1, EIF4G2, EIF4G3, ELK1, EML1, EML2, ENDOG, ENPP2, ENPP6, ENPP7, FADS2, FBH1, FBXO7, FBXW7, FGR, FNTA, FNTB, FOS, FYN, G3BP1, GALC, GBA1, GIGYF2, GLB1, GNA11, GNA13, GNAI1, GNAI2, GNAI3, GNAO1, GNAQ, GNAS, GNAZ, GRK2, GRK5, GSK3A, GSK3B, GTF2A1L, GTF3A, GTF3C1, GTF3C2, GTF3C4, GTF3C5, HCK, HDAC6, HNRNPD, HSF1, HSPB1, HTRA2, HTT, JUND, KAT2B, KRT4, LCK, LHX9, LPCAT1, LPCAT2, LPCAT4, LRRK2, LYN, LYPLA1, LZTS1, MAP1A, MAP2, MAP4, MAP7, MAPK12, MAPT, MARK1, MDM2, MEFV, MID1, MSX1, MTA2, NCBP2, NCOA1, NDUFA13, NFYB, NFYC, NR3C1, PABPC1, PAIP1, PARK7, PEMT, PHTF1, PIAS1, PIAS2, PIN1, PINK1, PLA2G6, PLA2G7, PLCB2, PLCG1, PLCG2, PLD1, PLD2, POLR3D, POLR3E, POLR3F, POLR3H, POLR3K, POU2F1, POU2F2, PRKCA, PRKCB, PRKCD, PRKCE, PRKCG, PRKN, PSEN1, PSMA4, PSMA7, PSMC5, PSMF1, PTDSS1, PTDSS2, PTGS1, PTGS2, RABGAP1, RANBP2, RANBP9, RB1, RNF4, RNF41, RPS6KB1, RRN3, RUVBL1, RUVBL2, RXRA, S100A4, SEC16A, SELENOI, SEPTIN5, SGMS1, SGMS2, SGPP1, SGPP2, SIAH2, SIN3A, SIRT5, SKP1, SMARCA4, SMPD1, SMPD2, SMPD3, SMPD4, SNAPC1, SNAPC2, SNAPC3, SNAPC4, SNAPC5, SNCA, SNX1, SNX2, SOD1, SOD2, SORL1, SQSTM1, STAU1, STUB1, SUB1, SUPT16H, SYK, SYT11, TAF1A, TAF1B, TAF1D, TAF7L, TBP, TBPL1, TEAD1, TFDP1, TH, TPPP, TRIP4, TUBA4A, UBB, UBE2L6, UBTF, UCHL1, UGCG, UGT8, UPF2, UQCRH, USP10, USP3, VPS26A, VPS26B, VPS35, XIAP, YES1, YWHAB, YWHAH, YWHAQ, YWHAZ, ZC3H7B, ZNF143, ZNF76

Column: 12864_2014_Article_6889.nxml--Genes_or_adjacent_genes
Caption: Betweenness only moderately correlated with the degree (0.593) and less so with closeness centrality (0.4**6**)  Gene scoring agreement across various centrality metricsDegreePARK2SNCAPINK1CYCSDLDVDAC1PDHA1SLC25A4BCL2BECN1
Genes (15): ACAP2, CD163L1, CPPED1, ETV6, IL1RAPL2, IL33, KIF25, NUGGC, RBM10, RIOX2, SIPA1L1, SMARCA4, SRPK1, STAR, SYNE1

Column: 12864_2014_Article_6889.nxml--Gene_name
Genes (10): BCL2, BECN1, CYCS, DLD, PDHA1, PINK1, PRKN, SLC25A4, SNCA, VDAC1
